Paper: PMC11493614
Gene lists read by software from the paper's tables and supplementary files (Rummagene). Names were converted to human gene symbols, whatever the organism studied; row order is not kept.

Column: Table1.xlsx-Supplementary_Table_1-Unnamed_7
Genes (32): BTD DMD GABRA1 DDC UGT1A1 COL6A2 PURA WDR45 CNKSR2 PANK2 MAP2K1 CHD8 SYNGAP1 FGD1 PLP1 BICRA TSC2 PTEN MED13L MAST3 PRRT2 OCRL FGFR3 DDX3X SCN2A KDM5C UBE3A GRIN1 SLC10A1 ZEB2 KMT2D SLC22A5
